Source: Rummagene, which extracts columns of genes from supplementary tables. Genes are given as human symbols even where the study used another organism, and not in the table's order.

Genes (978): DUSP10, TNFAIP8, CIT, HPSE2, CHAF1B, SIAH2, MAP3K11, SFT2D2, SPTLC2, OPCML, MYPN, UBE3C, LGALSL, RGS12, ETNK1, TCF3, TTC8, EGFL7, SLC5A4, CYLD, ZNF366, GALNT10, TBCD, PTPRG, GRK5, KMT2C, PKD1, LRIG1, DAD1, TRDN, MBP, ARHGAP33, TCF4, MACROH2A1, SSH1, SPATA13, BLM, CCDC93, DENND6A, MSX2, NCAM1, NOP14, THOP1, DCLRE1A, CLEC2D, APBB1IP, PFKP, MAML3, SIPA1L3, RBBP8, IGF1, ECH1, MAP7, POTEE, TBX20, SLC41A2, WDR77, PDE4D, SLC26A5, PDXDC1, DYNC1H1, CAMKMT, EPB41L4B, MORN1, CYP2S1, UBE2E2, COL15A1, PDE6D, MSI1, TANC1, AP2A2, MXRA7, TENT5C, USP12, NDUFAF6, SYTL5, WRN, NPHP4, CSMD2, NUP62, OSGIN2, ANAPC1, BCAT1, PIM1, MNX1, CLDN18, TOLLIP, IDE, CD3D, GFOD2, VIPR2, NLGN4Y, SNX32, NR5A2, CCSAP, SEMA3D, FBLN2, MTOR, PBX4, KATNAL1, TRIL, PLD1, MAGI1, KPNB1, CLDN23, PLXNA1, LMNA, STX2, NME7, CSGALNACT1, SCPEP1, C9orf153, DHRS12, MAN1B1, SLC5A6, AGA, YIPF1, GAN, USP45, STKLD1, GALNT2, RIOK3, CDKL4, CD3G, ZCCHC14, DENND4A, CLCN2, PID1, IL20RB, MB21D2, CREBBP, RASGRF2, POLR3B, CAPS2, YAF2, ACTA1, ANKRD18A, AKAP12, DCP1B, DOT1L, SCAPER, LRSAM1, OLFML3, EDAR, AKAP1, UVSSA, SH3BP1, BDP1, PHF3, CLASP2, ECRG4, GMNN, KCTD7, TPP2, KCNIP1, SUCO, MEOX1, NEDD1, HADHB, GATA3, GMDS, SLC6A1, PXN, MARVELD1, VGLL4, SLC4A4, SLC35E2B, TBPL1, JAM3, YARS1, IMMP2L, NCF1, WDR89, LRIG3, ATP6V0E1, CD247, PCGF3, TPCN1, ATXN2, SPATA31D4, ADH7, MAD1L1, ATP8B1, TSPY2, SDK1, TPST2, MED16, SMIM21, LRRC4B, ARHGAP19, KLC3, SEC24B, TRERF1, ANK3, WNT4, XPNPEP3, NHSL1, LMAN1, DAB2, SETD3, ELMO1, CD300A, DRC11, ATL1, IRX5, LDB2, FSTL1, MYH9, KLRF1, PFDN1, NACC2, SLC19A1, CUEDC1, AFF4, FNIP2, MOB1B, CST7, LOXHD1, PLAA, TRMT44, ZDHHC14, FSTL4, KAT6A, CPM, CRLS1, SYNDIG1, SFMBT2, EVA1C, DNAJC13, P3H2, PHF21A, KDM5D, CD3E, PLXNC1, LRATD2, QSOX2, EIF4EBP1, LRRC45, DOCK4, MPC2, PCNT, ADD1, PAMR1, IER5L, DNAAF8, GRK6, SARM1, ZNF440, LPCAT1, SLC10A7, CAV2, TMEM131, GLI2, BARHL2, MACF1, SUPT5H, MGAT4A, MYL4, ATP2C1, INO80D, MAP4K3, DSPP, SCIN, TMPRSS11F, P2RY2, CCDC125, MTHFD1L, TGIF1, SACS, OAF, CASP12, PAN3, TEC, ITPRID2, BNIP3L, PLPPR2, ADCY10, TAF5, NUP133, TSPAN33, SCN8A, SYN3, CYTH3, GOLGA8B, DNAJC28, GTF3C6, ALAS1, PEAK1, UBE2O, NSMAF, ZNF148, SNX29, GREB1, KLHL42, RPAIN, MAGEB16, MECOM, ISG20, ADAMTS8, KAZN, TTLL1, PARK7, DESI2, GREM1, PTGFR, TYW5, BCL2L13, TFDP2, MUSK, IFFO2, PPIL4, TDP1, STON2, DLGAP2, TRAPPC12, AGO2, PRKCZ, SIK1, ACACB, CPB1, OSBPL1A, TEX264, KRTAP5-11, CCHCR1, RBL1, ZC3H12C, FOXK2, UBASH3A, STRADA, KIF16B, SFXN1, RAD51D, IFT140, LRRC3, SLC25A33, CST11, KDM4B, TTF2, ABHD18, GCNT1, CDYL, SAMD5, NSD2, CCR4, CLDN15, CACHD1, ATP9B, FGGY, ST3GAL1, ASAP1, ANKRD13B, HYAL4, CNNM4, FURIN, TSGA10, UBE2V2, KDM3B, ARHGEF7, EN2, QTGAL, PPIL2, PKD1L2, MTA1, UHRF1, TGM5, PMFBP1, TRAK1, AIG1, FMNL3, FBXO15, ZIC1, SLC1A4, NEO1, SYT11, RAD52, CRTC3, FBXW11, RIOK1, NSD3, CDH4, AGAP1, SMARCA4, FLI1, ATXN10, ADAM22, LMO1, CTDP1, UQCC4, WDR37, GCG, SETBP1, EPB41L2, RPP21, POLE, SGF29, SEMA4D, ROR1, TECPR1, NF1, MAP2, AFF1, HERC1, B4GALT5, BTG3, THBS2, DDX43, GAB2, TUBGCP2, LRRC40, TRAPPC10, EXOC2, PHF21B, NTRK3, RITA1, CNBP, FCHO2, RELB, RNF122, LONP1, HMGN4, NBAS, STRBP, ASGR1, FRYL, KNTC1, F2R, PHF14, ANK1, SLC43A2, ZC3H3, PHRF1, RAB3A, MVB12B, HDAC4, ATG2B, SLC22A13, MANBA, MRPL22, TGM4, RGMB, CACNA1C, KRT78, ZFHX3, TRIM27, KLF10, NOP58, COL9A1, PDPR, FBXW8, CHP1, PDLIM7, FAM78A, RALGAPA2, CLPTM1L, SP100, TPST1, PLEKHN1, NOTUM, NRXN1, NARF, GTF2I, LPIN2, MORC3, KCNV1, ASCC2, EPS15L1, RFC2, CYREN, SLC7A2, OSGIN1, SEL1L, NUP93, BBS9, SERTAD2, GAL3ST2, STX4, ZCCHC4, KCNE2, MTMR12, METTL21C, IZUMO2, CLDN10, SPEN, INPP5D, NTN1, BHLHA15, UNC5A, ITSN2, OSBPL8, CD34, FBN3, MYH3, THAP8, ITPKC, GSE1, INS-IGF2, UBE3A, PALLD, XRCC6, STRN, HCAR1, ZSCAN2, NCAPH2, ARL15, CPT1A, PRKAR2B, B3GALT5, FHOD3, NCOA2, DSP, MUC5B, PPP2R1A, WSCD1, SPATA31A6, SCUBE3, ESR1, LYSET, DMBX1, CLEC18B, MYOM1, TTC27, TAC1, ZNF770, CIROZ, RAB40C, ATF7IP, GREB1L, CUX1, SGSM1, FYB1, MGA, HK1, ICA1, JAKMIP3, AOAH, ARIH1, FPR3, TIAM2, RCC1, EIF3B, HORMAD2, TNFRSF19, AMPH, JADE1, ST3GAL3, DLGAP5, SFTPB, PALM2AKAP2, SLC9A4, TAB1, SLC66A2, LARP4B, CHD2, NPAS3, PPP6R3, CTSE, ITGAE, SIRT3, SATB1, ACSL1, MYO1B, TRIM48, SLC9D1, CTBS, MYO3A, SIK3, NR2F2, CCDC14, DAPK3, IGF2R, ADGRA1, OR4F21, HAX1, NDUFS6, FGF20, NEUROD2, MCM9, MROH1, ZFHX4, VRK2, TM4SF4, SGMS1, FAM161A, ELAC2, KNSTRN, DYRK1B, IGF2BP2, NIBAN1, CCNE1, PRRC2B, TLE2, SEC22B, DPYSL2, NEU4, ZNF672, MYCN, C22orf42, POLK, SBK2, PIK3C3, UBAP2, RPTOR, PDZD2, ALMS1, IRX1, LHFPL2, BORCS8-MEF2B, HECTD1, ABRAXAS2, PRKCA, SH2D6, USP48, FOXD2, IGF1R, INCENP, EIF3C, RBM43, ZNF627, HEXD, BLTP3A, CD83, MOSPD1, SH3TC1, ME1, WWC2, HIP1R, ERVV-1, CCDC200, ARFGEF1, B3GNT7, ZNF93, BTBD3, ACP6, INPP5A, RFX3, LIN9, NLRP12, CPLX1, NRCAM, PLXND1, CLPB, NMT1, ILRUN, SELENOI, MEPCE, SOAT1, MARK3, PLK2, KCNU1, NEURL3, RAB12, BARX2, TSLIG3B, TBC1D22A, PLEKHA7, SPDEF, LRRC4C, NDUFAF5, YEATS2, LGR4, XRCC5, RASSF3, LCN2, NPTX1, ZNF219, TET3, PPP6R1, NDUFA10, TIPE1, PCDH9, TMEM216, MARCKS, PIGU, UHMK1, SMCO4, CDC42SE2, TRAPPC9, TRIM9, STX8, TFCP2L1, PLXNA2, CDK5RAP1, COG7, DHODH, CARS2, HLF, SLAMF9, HS6ST1, PM20D1, ACSL5, ZNF555, RFT1, ZBTB37, MFHAS1, SNX8, IPO11, ADGRL1, TARBP1, SMC6, PSMD1, SEC61G, UCP3, KSR1, SCD5, TAFA5, ACOT11, TSPAN15, BRD3, KLHL33, NPPA, ICOS, RAPGEF4, TSPEAR, RSPH6A, YWHAZ, LIMS2, IRS2, NMUR1, MED13, KCNS2, ALDH16A1, EPHB2, TBL1XR1, ASTN2, C1QTNF4, CD81, NID2, TBX19, DOCK1, RTN4RL1, QKI, PUS7, MTLN, NLRP6, NSD1, MSX1, OR13F1, FOXP1, DLGAP1, CNOT3, MBTD1, BIN3, ZNHIT6, ESYT2, CEP41, RANBP10, CLEC16A, SAMM50, PTMA, HSPA9, PJA1, ZNF319, ADAP1, R3HDM2, RIPK2, TMEM176B, MMS19, PRELID2, RASA3, TBC1D10A, ANO9, CELF3, GRIP2, FUBP3, CDADC1, MAP2K2, GRIK1, SLIT2, PLA2G5, USP6NL, SNAPC1, CNKSR3, MGMT, GALNT9, SSBP3, ZNF398, GSDMB, CD276, DUS1L, LDLRAD4, PTPRA, DGCR6, NSMCE2, BANP, ATP8A1, ANKRD29, URI1, FAM20C, HTR2A, CHCHD6, LSAMP, GYPC, ETFB, ATP5PF, SLC25A3, ZNF71, CD58, EP400, ELAVL1, PAQR8, ANKS1A, UVRAG, HERPUD2, FGD4, FNDC3A, NCS1, EYA1, TMEM238L, ARHGEF12, NFIC, PTPN4, ARL5B, ZNF282, HARS1, CSNK1G3, ADGRA3, YJU2B, NME4, EIF2A, KLF1, AGPAT4, TBXAS1, ZW10, ANO2, ELN, SLC7A1, TUBGCP3, MED9, XRCC3, BCAS3, SLF2, SPOP, SIPA1L2, PARVB, RCN2, PLS1, GGTA1, PIGQ, PPARA, TACC2, CMIP, C1QTNF3, PHACTR4, C19orf44, RND3, SENP5, ANKRD7, TMEM86B, AREL1, KLHDC4, SUCNR1, CACNA1S, MOB2, MAGEF1, AHNAK, WDR19, KLF3, BAIAP2L1, HERC2, LRRC4, TSEN15, SNX30, BAHCC1, FAM53A, SST, ARHGEF15, ERG, MSRB2, LCT, SLC38A4, NUDCD3, PCF11, GNA12, LYST, PRUNE1, LCK, S1PR1, OSBP2, DHX37, YTHDC2, ALG1L2, APPBP2, LMF1, CMTM4, HMBOX1, STOML3, INPP5J, USP20, NUDT1, USP17L10, GLCCI1, EBF3, WNT11, HMGB1, F10, DIP2A, HTT, TBC1D5, CSF1, ADGRG7, ARMC9, TMEM163, TXN, PHLDA1, COQ5, GTSE1, MRPS30, TBC1D3G, NEDD4L, ALKBH1, MYADML2, RAB30, BAG5, TTPA, ACO1, MYH10, NINJ2, SDCCAG8, TPD52L2, WNT5B, RXRG, NEK7, PIRT, WWP1, IL1RAPL2, SSU72, SLC7A9, USP34, CDCA2, NLGN3, HYDIN, EPB41L3, DST, AEBP2, SLC2A13, XIRP1, CCZ1B, RTN3, PPP2R2B, VTI1A, CCT6B, SETD2, TRMT11, PLCG1, NPY2R, CDR2, ZNF92, OR2J3, ADGRF5, TBC1D32, MOBP, TUBA1A, SHANK2, USP24, AP1G1, CCDC57, SFI1, SPAG1, ITCH, EVA1A, PTPRN2, KLHL30, ADAMTS16, DNMT1, HDGF, UNC5C, KIF13A, OVGP1, AUTS2, BAZ1A, FNDC3B, PHOSPHO2-KLHL23, DMAC2, SFT2D1, HMGCS1, KCNAB2, IL6ST, SPATA31C2
Column: 41586_2022_5580_MOESM4_ESM.xlsx-Table_S4A-Unnamed_13
Caption: To portray genome-wide DNA methylation across a variety of cell types, we performed WGBS (**1**)  This file contains Supplementary Tables 1–17 (see main Supplementary Information PDF for legends)

Genes (720): HPR, ZFYVE28, PBX3, TCERG1L, CRAT, CLYBL, GPT2, IQSEC1, NPPA, SNX25, TBX19, ZFAND3, NBPF14, ROR2, EP400, GRK6, ACTRT2, ZFC3H1, HMGA1, CD3G, CREBBP, BANK1, ZC3H3, EIF3H, LRPAP1, LYSET, TMEM86B, IGF2BP3, LRP5, TRIM29, PPP6R2, KIF1B, FA2H, XCR1, ZNF423, CD160, CSGALNACT1, GPHN, PFKFB3, SH3BP4, CST4, ZNF319, ZDHHC20, EIPR1, PACRG, ATL1, TTC29, TGFB2, ZNF562, FRMD1, TECPR1, EFCAB5, LYRM9, MBP, PRKCZ, GMDS, ACACA, PITPNC1, TBPL1, OTOR, HRH4, CFTR, ARRDC5, UBE2J2, TUBGCP2, CLXN, CEBPE, NAV2, MAPK1, PRICKLE1, SORL1, SASH1, BTBD9, ZNF627, ZNF843, KLHL33, CSF3R, CD38, GRIP2, TSPAN17, TFEB, ZNF282, PLEKHG1, MACROD1, CEP76, CNR1, FCRL1, PLD5, RFX2, SLC16A8, TSN, SURF4, RCC1, KIF1A, BANP, DAZAP1, ZNF710, MTG1, GALNS, TANC1, LRRC4, ULK4, KRTAP5-11, ADGRA1, ATP10A, AIFM2, KIF13B, GLI2, CLPS, GOT2, KCNJ12, CHST12, TCF7L2, B4GALNT3, PNLDC1, SLC16A9, LPAR3, TPM1, RPA1, MYH10, IRS2, NMUR1, MX2, ZBTB38, TNRC18, MTOR, CUX2, PELI2, NIBAN2, HP, NMRK2, NXPE1, KIAA0825, NOP14, BMP2, ARHGEF28, MOB2, APOC2, MSI2, GBE1, SYT12, VPS13D, INS, MPRIP, MLPH, SPPL3, RASAL2, MAP4K2, KIAA1614, P4HA3, GTPBP4, HLA-DQB2, TSPAN2, SPRED2, ADI1, MAD1L1, CLDN15, PISD, NSMCE2, DMRT3, SLC4A8, ZBTB18, ANKRD36, DEAF1, MYH3, CCN6, PARD3B, ARFIP2, CARD14, MYADML2, RECQL5, TSHZ2, TMEM88, CAMTA1, MYH9, KLHL30, BCAS3, SUGCT, RGS12, PODXL, PDGFA, DRC11, FADS3, CDH6, PFKP, ATP11A, CDKL4, PTPN9, INO80, OCA2, BCAR3, FOXK1, KIAA1586, FGF6, HIP1R, SEL1L, ANGPTL8, NTPCR, CD3E, SND1, P2RY14, TCP11, ACACB, ZNF827, PRDM16, CELSR1, RASSF3, GPR20, ALPK3, PSMD6, HECTD4, MUC5B, TNRC6B, CACNA1H, MEPCE, THBS2, AMFR, TRAK1, FRRS1L, COL1A1, ARHGAP12, FGF20, USP6NL, TGFA, FURIN, FIS1, SSR1, RAB40C, HMGN4, PTBP2, SHH, ANK1, JSRP1, GALNT9, IRX1, PRICKLE2, BAHCC1, JMJD7, PAK6, KLF6, BNIP3L, PITPNM2, IDE, NSD1, KCNQ1, TRAF2, TMEM204, PRDM1, ZFPM1, MYPN, TRIL, MAN2B1, SALL3, MPZL1, CDCA4, TPRA1, METTL16, TRAM2, TRPV1, DCUN1D2, BCAR1, KCTD17, GCG, OTUD7B, PRKAG3, ITIH1, ERI3, TLCD3A, C16orf95, PLCZ1, EPHA2, PPP1R36, KLHL31, TSPEAR, AHR, CEP170, FILIP1L, SLC26A3, ENDOV, CALD1, BHLHA15, FOXK2, UTP14C, HK1, FAM178B, UNC79, CARD11, MCU, BRF2, KNDC1, RNF208, S100Z, ATP2A2, KLHDC4, EFNA2, ACTBL2, ZZEF1, PHRF1, SLC16A14, FOXD2, CHRNA3, SH3BP1, PSMC4, TXNRD2, BLK, ARHGEF4, USP42, METTL15, EDRF1, SLC14A1, SPIRE1, ZNF92, STEAP3, PRLR, OXTR, BAIAP2L2, CTBP2, RASA3, ABCG5, TRPM1, CD180, VMA22, FARP1, RUNX2, DACT2, PDLIM7, EID3, NDUFA10, CD55, ASB1, BTBD7, EHBP1, ZW10, LMTK2, UVSSA, POU3F1, CLDN23, NCOA5, GNA12, RPTOR, KRTAP27-1, TENT5C, SLC5A6, ALDH1B1, CDH4, EXOC2, PLPBP, MACF1, TMEM132E, MCF2L, POLR1A, MIP, SLC27A3, ARL2, PRRC2B, QPCT, SHPRH, DHODH, CRAMP1, PTPRN2, MPP7, PC, OGFOD3, EHMT1, MUC17, MYO1C, ABLIM2, DNAJA4, CYBA, CYRIB, SERGEF, F2, RAB3A, AUTS2, BTBD16, DDX31, DISC1, TAF1B, SH3PXD2A, COL23A1, PRRX1, EML3, PLCD3, FGFRL1, MOSMO, CFAP92, ZNF816, EIF3A, SOST, CEP41, TOR1AIP2, CCDC57, CCSAP, VEGFA, IFFO1, SYN3, LRRC37B, MAPRE3, DPEP1, TNFRSF19, SNAPC1, JARID2, PWP1, CRADD, ATP9B, UBE3C, SLC25A47, CLCN3, LARP6, INPP5A, NCOR2, RGS7, SMTNL2, DNAH17, SVIL, HSD17B3, SLC9A3, EXOC4, CRISPLD2, GGTLC1, ZNF766, CPA4, DHRS2, ABCG2, INS-IGF2, PCF11, S100A4, ZHX2, RSPH6A, C14orf180, ZNF219, CEP15, BDH1, TGM1, GNB1, HDAC4, RNF216, ALDH7A1, PAQR9, CSF1R, IGF2R, DENND3, RAD51B, RFC2, TARBP1, HMBOX1, CAV2, KIF21B, GSE1, UMODL1, LY6H, HSD11B1L, OPN4, MICAL3, TOLLIP, FMNL3, INF2, CREB1, SNX30, TRMT44, PLD1, AOPEP, SLC38A10, B3GALT2, GGACT, FHL3, FAAH, TBC1D16, AGAP1, LARP4B, COLQ, TEX22, STAC3, CRACD, TRIM9, EGFL7, SPTBN2, AIFM3, PIK3CD, DTX2, ERICH1, ADARB2, AQP8, MRI1, MAGI3, GC, RAPGEF4, LEFTY1, NLRP3, GCSH, CA5A, MSRA, PPP1R3B, FRMD4A, DLX2, PGC, DOCK6, SPIRE2, UHRF1, ABR, FUT9, OR2K2, TCIRG1, HACL2, QSOX2, IQCE, SLC46A3, CTSE, EBF3, LRMDA, MRGPRX1, SLC40A1, PITRM1, NCCRP1, FN1, TNFAIP8, NTM, NFATC1, SLC13A5, PPARG, APOB, ELN, SLC4A4, KCNE2, TAFA5, FLYWCH1, CDH16, DCLRE1A, COX4I1, NDUFS6, CMTM4, CSNK1D, FBXL19, PLEKHG4B, CC2D1A, TEC, ANKS1A, DNMT3A, PHC3, ZCCHC14, ZNRF4, ARHGAP45, CD247, NXN, MYO1B, CHFR, LNPEP, ACSF3, CUL4A, TLE1, ANKRD13B, PRR16, PCDH18, SPACA7, NTN1, CSAD, ACTR3B, APBB1IP, TFAP4, PRKX, GNG3, CD300A, ZG16B, ATP6V1H, COMTD1, POLR3E, ARHGEF10L, PXDN, SH2D6, SLIT2, RGS10, NRXN2, CRYGN, MTRES1, SGMS2, TMEM132D, P2RX3, STOX2, TNP1, ABCA4, MAB21L3, SUCNR1, CPT1A, AKT1S1, PCSK6, MAN1B1, CLDN18, NPHP4, PDIA6, DAD1, ASAP1, KLHL40, CCL25, NFIA, VSNL1, IGF1R, LRRC32, ACVRL1, EHD3, SIK1, TLL2, MSRB2, BCKDHB, DCLK2, C11orf42, MED13, ASB2, TBCD, E4F1, SRARP, SLA2, STK36, LMF1, LONP1, ADAM29, B4GALT4, SNX29, GCAT, LHPP, PDCL3, CHLSN, MVD, ANKS3, UXS1, COL9A1, PLXND1, CNKSR3, AMPH, ANKLE2, DNHD1, LEF1, ZNF697, LCN1, COL4A2, SLC9A4, SFRP1, DIP2C, TUBGCP3, MYDGF, WDR20, CSNK2A1, LPCAT3, PRKAG2, ADAP1, INTU, IFT140, CEACAM5, LPCAT1, WFDC3, SRSF4, AFF3, GUCA2B, NKX6-2, RASGRP3, KIF3C, DNA2, HEXD, CD3D, WDR18, GATA3, RPH3AL, GAL3ST2, DPP9, ACVR2A, CACNG1, TBC1D24, AMOTL1, NUDT1, EHD2, AOC3, WWP2, ATG7, PGAP2, TMCO6, GNG7, VPS13B, EXOC3L4, HERC2, OSBPL5, NRXN1, NCOA2, PAPOLG, CLDN10, PRR18, SPACA9, CABCOCO1, WWC1, BIN1, SH2D5, MTMR11, PLAAT3, MUC4, MCPH1, SYNJ2, SLC19A1, KCNA5, PSMG4, UCP3, CASZ1, TRAPPC12, ITGA10, ERBIN, HCN4, ITPR3, SLC22A2, BMPER, RUFY4, CLASRP, SFTPB, BCO1, ZNF205, IMPG2, SYNPO2, COA8, SAPCD2, SHC4, CAPS2, FAT1, TRAPPC9, ZNF727
Column: 41586_2022_5580_MOESM4_ESM.xlsx-Table_S12-Unnamed_15
Caption: To portray genome-wide DNA methylation across a variety of cell types, we performed WGBS (**1**)  This file contains Supplementary Tables 1–17 (see main Supplementary Information PDF for legends)

Genes (761): EXOC2, CPA4, PRKAG3, FOXD2, NTM, BIN3, ARHGEF4, CBX4, ZBTB18, STX8, USP48, TECPR1, IFT140, UHRF1, RSPH6A, NAT2, MTHFD1L, HMGB1, PLD1, PXN, COG5, NEDD4L, QSOX2, DIPK2A, CREBBP, CPEB4, PTPN9, SFTPB, PTH1R, AMER2, PRRC1, FLNB, SLC5A6, CRISPLD2, P2RX3, AIG1, POLR1A, ZW10, ZFYVE28, TNS3, ZNF92, MCPH1, NDUFA10, CEP120, GNA12, MRI1, DGCR8, ANKDD1A, OCA2, ARHGEF28, PCDH18, CCDC57, FA2H, KIF1A, LCP2, KRTAP5-11, APBB1IP, HIP1R, FBRSL1, TRAPPC12, EPHA2, CUX1, NMUR1, TPCN1, COA8, FAAH, UVSSA, ANKS1A, RHOBTB2, TAFA5, LRRC4, SLIT2, SYT12, TSN, FURIN, UVRAG, COL4A2, RASA3, MARCKSL1, RPRD1B, TCERG1L, CLASRP, CD3E, PLXNA2, MCM9, MUC17, PPIL2, ASAP1, BCAS3, NUDT1, CACNA1C, HECTD4, KRT13, DNHD1, DCPS, ZFPM1, DLST, ZSCAN5A, HELZ, HTT, BOD1, PDGFB, PCF11, ITIH1, SUPT5H, DOCK6, CLCN2, ATP6V1H, ALG11, AOC3, KRTAP27-1, SF3B1, DIP2C, NCLN, TARBP1, ADCY10, CALD1, AFAP1L2, TBXAS1, GUCA2B, SLC37A3, FUBP3, YARS1, CAV2, MAPKAP1, MTRES1, LONP1, MTOR, HCN4, SDK2, KLHL33, GGTLC1, UBE2J2, RAD51, PCSK6, GUK1, KRT78, TLL1, ARHGEF15, B4GALT4, PXDN, TAF1B, BCAR3, TBCD, ESYT2, CREB3L1, EP400, SLC19A1, JSRP1, UBE2Q1, FGF6, GXYLT2, TRAF2, MAN1B1, SNX30, SAP130, CST3, RBM43, KIF16B, KLF7, DNAH17, TNRC18, MYH9, SH3PXD2A, MRPL22, GCAT, TEX10, TTLL4, ZZEF1, RPTOR, DYNC1H1, ELAC2, GTF2I, KIAA1586, DENND6A, ATP11A, EHD2, MEPCE, MBTPS1, SSUH2, TRAPPC9, ATP8A1, ZNF562, DCP1B, ITGA10, ZNF800, KLHL30, CLPB, CHST12, SALL3, INPP5B, LMTK2, BBX, STRADA, CNKSR3, B3GALT5, DENND3, COL9A1, BIN1, SSR1, AFG2B, GAL3ST2, CEP41, ACTBL2, FCRL1, MC4R, COL23A1, PRRC2B, TBX19, PFKP, TEAD1, ZNF219, MACROD1, RAD51D, WWP2, E4F1, EDN3, APOC2, CDCA4, IQSEC1, SCO1, EIPR1, EFNA2, NECTIN1, CD22, PISD, NBPF14, LRPAP1, NYX, SLC16A14, PTPN4, INPP5A, NSD1, MARCKS, WFDC3, ZNF816, KCTD17, ZNRF1, EBF1, UTP14C, TLCD3A, MESD, CARD11, ARHGAP12, MCU, MAP3K11, ARHGAP15, VTCN1, ARRB1, TECPR2, CCDC32, RGS12, PSMC4, HPR, AIFM2, BARHL2, HSD11B1L, ASB1, MTG1, OSBPL5, DEAF1, RET, GNG7, KLHL40, TTC7A, ANO7, SYN3, GARRE1, EXOSC10, CPT1A, CCR1, SLC22A13, DMRT3, CACNG1, PITPNM2, ELN, ABR, SLC22A2, GMDS, PTK2, LARP4B, SERPINC1, EDN1, CD3D, AMER3, CLN8, TNFAIP8, HMBOX1, SLITRK6, JADE2, CD247, KLHL12, MYH10, ACVRL1, PKD2, CHLSN, NEDD1, CDH6, RAB40C, KDM2B, CEMIP2, TANGO2, HERC2, PKD1L2, SNX33, C11orf42, MIP, ADGRA1, SOST, EHBP1, SHC2, AQP8, TNFRSF19, DGCR6, SFSWAP, IQCE, CABCOCO1, PPARG, NR2E3, CFTR, EIF3A, CHD2, CLDN18, TENT4B, FAT1, ATP10A, PLCD3, CDK5RAP2, KIF13A, BAMBI, TUBA1A, INPP5J, MAP1LC3A, SPACA7, SHH, PNOC, RITA1, MAPK8IP1, QPCT, APOB, C10orf71, WDR25, SAPCD2, CD226, TERB2, GLI3, CHCHD6, PKD1L1, DUSP22, ZNF697, SLC6A12, COL13A1, NRXN2, BLTP3A, ATOH8, FGF20, TSGA10, TMEM132E, RPA1, UBAC2, STEAP3, TMEM88, EFCAB5, GALNS, LY6H, HPSE2, EIF3B, PGGHG, VEGFA, MPP7, HMGN4, MOB2, ZC3H3, SERGEF, ZG16B, MLPH, ACSF3, TIA1, DAD1, IRS2, RYBP, DOCK1, BMP8B, EXOC3L4, ITPRID2, GAK, CLDN15, PHLPP1, BACE1, MVK, AMOTL1, PRKCH, GCSH, LYSET, TFCP2L1, ADNP2, SYNJ2, SLC7A9, LTBP1, SMCO4, PNLDC1, CASZ1, ZCCHC14, LMF1, P4HA3, CLMB, HLA-DQB2, SIK1, SASH1, KDM5A, TBC1D22A, AP1G1, ANXA5, FGD4, POLA1, ADAP1, NCOA2, MAP3K7CL, MRGPRX1, ROR2, DHRS2, INPP5D, PLEKHG4B, UBE3C, TCP11, FHL3, SLC9A3, CDK1, CELSR1, CD300A, NOP14, SLC9A9, DOCK10, TEX22, KLF6, SH3TC1, GLI2, STOX2, ZFHX2, CLDN10, RAPGEF4, MYPN, SUCNR1, MAPK1, GSC, CYBA, ZFHX3, HRH3, CDK13, CIZ1, AOPEP, NTF3, SH3BP1, SURF4, ITGB5, PRDX3, SEPTIN8, PHRF1, RASSF3, AKNA, TCIRG1, EBF3, PTX4, SRY, TOLLIP, KLHDC4, HSPA12B, BUB1, PTPN1, CD81, LPCAT3, TENT5C, ZNF366, DLGAP1, WWC1, KLF10, KCNQ1, INF2, KCNK9, USP6NL, SLC34A1, AQP12A, PWP1, SLC9A4, UBE2O, FOXK2, SEL1L, KCNJ12, NPPA, TRMT44, LPIN1, BANP, GPT2, ADI1, RFC2, AMPH, HECA, TLE1, GRK6, LRRC37B, ZNF627, GNAI1, MAMDC2, ZNF727, SLC16A8, BNIP3L, NFAM1, KIAA1549, C7, CNST, RFX3, ETNK1, TNP1, PC, MYDGF, SNAPC1, ZNF407, TANC1, GBE1, PLAAT3, CRADD, BDH1, ERI3, NEIL3, GCG, STX18, MYO1B, POU3F1, IL10RB, PHF10, SMYD4, PGC, SLC4A8, ZSCAN25, ZDHHC20, ZFAND3, FMR1NB, LCN1, CYRIB, RAB12, EDN2, FAM20C, ZNF319, STON2, ABAT, UNC79, SPMIP3, RTN4RL1, TDP1, CLPTM1L, KIF13B, TEP1, FRMD1, CTSE, ZNF267, IPO11, F2, RGS7, KANSL3, OPN4, NEBL, CDH16, HS6ST1, NCAPH2, IGF2R, THOP1, PRICKLE2, RNF213, DAZAP1, FIS1, CLDN1, LRP1, HMGA1, FBXW10, GPHN, SLC16A9, MTA1, EGFL7, MUC5B, MSRB2, ECRG4, GLB1, MROH1, ZHX2, CSGALNACT1, GATA3, GNB1, SHANK2, GAN, DNMT1, AMFR, CLIP1, PLPBP, ZNF385D, MED13, CAPS2, KCNIP1, MYH3, SLC2A6, PRKCSH, GTF2IRD1, NKX6-2, AGAP1, TGFB2, HSD17B3, RGMA, KIAA1614, UMODL1, ANK1, BCO1, BAHCC1, CD3G, PAQR9, THBS2, TMEM131, CCDC171, MTMR11, WDR20, RAB3A, GALNT2, KIAA0825, ICOS, PDLIM7, JARID2, TSEN15, ZEB2, ANKRD12, ANKLE2, ANKRD13B, GNG3, NDFIP1, FPR3, CCDC170, ALAS1, VPS13D, D2HGDH, FN1, STARD13, AUTS2, NTPCR, RPIA, TBC1D14, ACACB, GOT2, INCENP, PODXL, MYT1L, TUBGCP3, TMCO6, GOLGA8B, MYADML2, ATP9B, PTP4A2, PTPRN2, MAD1L1, TRPM1, TUBGCP2, PARD3B, HDAC4, CRYL1, CRAT, MSX1, FDX1, ADCY3, SNN, CSNK1D, CDH4, NINJ2, NRXN1, COX5A, GPR15LG, PSMG4, MTMR10, FBXO42, MICAL3, CCDC6, TRAM2, PDIA6, DNMT3A, C14orf180, NRCAM, HARS1, GPATCH4, PTGR2, NBAS, POU6F1, CCSAP, FBXL19, ATG7, CPSF4, KNDC1, DCLRE1A, RCC1, CTBP2, CLVS1, STRBP, TPP2, ATL1, LTBP2, GTSE1, TEC, SARDH, CEL, SOCS1, BAIAP2L2, PLXND1, MBP, ADCY9, BCKDHB, ACVR2A, CBS, KCNMA1, CAMTA1, SPAG1, ITSN1, C1QL1, ADGRD1, ADAM29, HEXD, SLA, CYP26B1, TLE2, HK1, CCL25, FOSL2, BSDC1, UBN2, MRC2, BMPER, TMEM86B, DDX31, FRMD4A, JMJD7, STX6, TRPV1, TSPEAR, NFIA, BHLHA15, USP42, CELF3, ZNF710, CEP15, TASOR2, PTBP2, RNF216, PPP6R3, ARMC3, TIAM2, DHODH, SMOC2, NMRAL1, OLFM2, AGPAT5, EHMT1, TBPL1, IRX1, KLHL29, CEP170, SH2D6, HSPBAP1, ZNF282
Column: 41586_2022_5580_MOESM4_ESM.xlsx-Table_S13-Unnamed_15
Caption: To portray genome-wide DNA methylation across a variety of cell types, we performed WGBS (**1**)  This file contains Supplementary Tables 1–17 (see main Supplementary Information PDF for legends)

Genes (738): LINGO3, CIAO3, ACTG2, EPS15L1, PHF5A, CTSE, PIN1, PITPNC1, AOAH, ZNRF4, KDM2A, STAT3, FLI1, ANK1, QSOX2, FBXO45, MAGI1, CRISPLD2, SCNN1A, GP1BA, SOAT1, RFLNA, VMA22, RCC1, ZNF385D, FBXL20, GPAT4, IFT140, AKIRIN2, CD247, JPH3, XRN2, KCNJ2, SDF4, DTNBP1, RAP1GAP2, DEGS2, ZNF93, CCSAP, CLEC2D, EMID1, RAMP3, LOXL4, NCS1, CBLB, CNGA4, C19orf12, CUX2, BAIAP2L1, TXNRD2, CRYAA, FOXI1, DENND2A, PITPNM2, SSR2, VRTN, STX1B, GNB4, ANKRD40CL, AP1G1, ACO2, DHX15, SDK1, TM4SF18, ZNF627, TMC3, BAHCC1, CTTNBP2, PGGHG, PYGB, IYD, ZFP36L2, RAG2, MAX, EEIG1, SOX8, LRCH1, SEMA6A, PRPS1, NFAT5, PNLIPRP2, SRC, YWHAE, KPNA3, OPCML, STK10, MAFA, ZNF763, HOXA1, ACTL8, RAB15, HPD, PIGL, NMNAT2, MYO5C, STYK1, ARHGAP8, MEDAG, ABLIM2, CPT1A, ARHGAP44, TENM4, GPSM1, NOTUM, DYNLRB1, TRARG1, BACE1, GPR107, MYO10, GMNN, CRY1, SMOC2, APBA2, ASCL2, MSX1, BCL2L10, CSGALNACT1, FBP1, RAB3A, STMN3, TESC, CNTROB, MLLT1, ZNF92, DPYSL5, ESPN, EPB41L3, DBH, TPD52L2, ADAMTS12, TFAP2D, ACVR1, STX2, TM4SF19, MAP2K2, BNC2, UBAC2, CFAP46, BID, FLNB, NDUFAF6, GAL, LMF1, PODXL, ENPP7, PDXDC1, DUSP6, PRDM16, FOXK1, CEP20, CLXN, SPTSSA, ITGA2B, PSEN1, GGTLC1, TANGO6, FKBPL, CD300A, ITCH, SPIRE1, CCDC60, SPMIP10, NTRK1, ATG2A, NXT1, ULK4, RAB11A, EPHA2, OIT3, HS3ST4, CASZ1, CCZ1B, CCNB1IP1, LRRC3, ZKSCAN1, TVP23A, RAD51B, LMTK1, IFT52, WWOX, AXIN2, SERINC5, DENND6A, CEP41, EP400, TMEM11, ACOXL, TLE2, DPP9, RAPGEF2, TXNL1, EGFL7, GSE1, ERCC4, PTPRN2, KCNE2, CDH4, TAFA5, BMPER, USP12, ASXL1, GYPC, ZSWIM6, PTPRC, SUGP1, SLC25A21, PDCD1, EFCAB5, SCIN, DTX2, TNS3, MRPL22, ZCCHC4, CEL, MACROD1, DNA2, FAM90A1, CTIF, PACSIN1, DNAJC7, UQCRFS1, SLC19A1, RUNX2, EXD3, LHFPL2, RASA3, EARS2, PARD3B, HTRA3, HDAC4, NOS3, EBF3, ST3GAL4, MAPK8IP3, PLEKHG4B, FRMD3, MYADM, THRAP3, RESF1, UBE2O, TDRP, HIRA, MBP, CAMSAP1, KAZN, CACNA1H, KCNH2, TBX21, SARDH, JAG2, CDH10, FHAD1, GRIK4, NTM, DNMT3A, PRDM11, ERC2, SSBP3, LAMA1, AGA, FAM78A, AQP11, PRR18, GALR1, PMP22, APPBP2, TRAPPC9, PTPA, ADGRG1, CLVS1, DCBLD2, IRX1, RPH3AL, RGS12, LMNB2, DAD1, CYP2D6, ZFHX3, HS3ST3A1, ALDH3B1, LY6H, CAMTA1, KHDRBS3, SLC38A10, SP3, DLG3, RIMKLB, TANC1, LGALS2, ARL2, C4BPB, CFAP77, PLPP7, SHCBP1, DNAJC1, PLCB4, TECPR1, C9orf50, CDK6, SNX32, TIMP3, KCTD7, ADAMTS3, WDR20, PLAA, TCF7, ZNF384, E4F1, SPN, ZDHHC7, SETX, THNSL1, FAM222B, FAM20C, MARK4, APOH, MIB2, ZNF785, TBC1D14, STEAP3, ETFB, PDE6H, RYR2, DUSP22, LCK, ROR2, GDI2, DOK5, HAS3, ZFPM1, FARP2, RXRA, WDR89, FAM110C, TBC1D32, PHC3, KIAA1217, SLX4, NUP50, C6orf132, CUX1, PLIN4, DLGAP4, CALML5, SLC4A3, OLFM1, TBCD, ADGRA1, FXYD4, ZNF787, UNC79, CSTPP1, DCST2, TRAPPC12, EXOC2, PSAT1, EIPR1, TRPM1, NUAK1, NIBAN1, DLGAP1, P4HB, PRKCI, C1D, GZMB, ITGB1, ADGRD1, ZMYND8, GRPEL2, MATK, SGSM1, RGS7, LIPC, KCNAB2, RCN2, RNF32, RGS17, MAPK3, CSNK1D, GIPC1, ARPP21, HELZ, INTS15, EFNA2, DENND2C, KDM4B, OTUD7B, LIN9, APOC3, RSBN1L, BCAS3, MICALL2, PLD1, KDM2B, LILRB1, BTBD16, MBOAT2, GTF2I, GRK5, CD3G, FLACC1, ZC3H3, TMEM270, CCDC14, GLRX3, CARD11, BCAS4, FBXL16, EYS, ARHGEF7, E2F7, ZNF273, CSTA, ZC3HAV1, SLFN14, RNF213, LRP1, GCOM1, ADPRHL1, HMGB1, VDAC1, CALHM6, RND3, SPACA7, NDUFA13, BCL2L13, TLE1, MS4A15, SCAF4, CHN1, B3GALT2, MUC5B, LIMK1, TGM2, DYTN, CYTH1, RAD52, PUS1, MYH9, ACOT7, BAIAP2L2, FGF12, LRP6, CHLSN, RAD51D, HIVEP3, USP17L10, SYNDIG1, XRCC6, MTMR10, DOHH, UBE2V2, CYFIP1, BMP7, BANP, CDCP2, GALNS, IFNL2, KIT, CLPP, TRIL, BTBD3, EPCIP, RAB11FIP3, CCDC62, ATP2B2, AGO2, AKAP12, TRIM9, PITRM1, IL1RAPL1, SEPTIN9, ARHGEF18, NTSR1, MLYCD, OLAH, PDGFA, NUF2, CRB2, C21orf58, ATP8A2, TBC1D22A, SPINK2, KCNQ1, CREG1, DLL4, SYT11, SLC6A4, DENND1A, ZFAND5, CYRIB, GAS7, SLC8A1, TRIM62, ALDH1L1, SELENOK, ITGB2, GREM2, GREB1L, EIF4EBP1, POLR1A, CHST12, MUC4, PRKAR1B, CLPS, TSPEAR, ABCC4, MAN2B1, RASSF5, LGR4, MMD2, SULT1B1, UBL4B, UACA, KIF26B, VTCN1, MIGA2, NIPA2, DIP2C, ARRDC4, FSTL4, NCOR2, PCDH15, MEOX2, STX8, HSPA12A, TRAM2, STON2, GFRA1, PYM1, DGCR8, RBM19, CADM2, NINJ2, DPEP1, LCMT1, LMO1, PTGIS, MAD1L1, PUS10, USP44, UVRAG, CYP2S1, MAN2A2, FRMD1, CCDC57, RAB7A, SLC7A9, RHOH, CYP46A1, TMEM120B, SUPT5H, PCMTD1, PRKCA, SH3RF3, PRKX, COL4A1, DBR1, SLC22A23, OR1K1, HTT, ITSN2, TP53AIP1, AKAP10, PPP1R3B, MED13, CD2, SLC38A4, DENND3, OPTN, GATB, LAIR1, PDCL3, VPS53, PI4K2A, BCL2, KLF11, SHC2, CRYGN, EDN3, WAPL, CACNA1B, BEGAIN, STRBP, FAM171B, PDZD2, PBX1, SERPIND1, GALNT9, REV3L, LRP5, YY1AP1, ATG16L1, BCL9, LLGL2, MEOX1, PLD5, COL22A1, G6PC2, PSMD2, KLF6, PAMR1, HSPB1, ERCC3, ELL, UBE2H, COL18A1, TUT7, REV1, AQP1, KNDC1, SLC4A4, NEK8, ASAP1, DNAAF11, RAPGEF4, BLTP3A, USP48, MYBPHL, DOT1L, LRRC47, HPCAL1, AGT, PSIP1, SPG7, BMPR1A, C12orf75, ACSF3, CALHM1, TRABD2B, FADS3, ADARB2, BORCS8-MEF2B, ZNF813, ARAP1, TOLLIP, ADI1, IGSF6, BIN1, M1AP, CSMD2, GRAP2, AOPEP, XYLT1, MVD, PGS1, EHMT1, GATM, CRACD, GPC1, ARL15, MTG1, GRK3, CREBBP, ECE2, SLC25A23, OCA2, RBM25, ECHDC1, RWDD4, MYT1L, CCDC134, THBS2, MSI2, DCAF4, KCNJ3, UBE2J2, SACK1G, C1orf174, ASIC2, TTLL9, RRP1B, MSLN, MRNIP, STX6, COL26A1, TBC1D8, SLC44A2, ASGR1, DOP1A, SALL3, C14orf180, FUT2, NPHP4, PRXL2C, TPST1, MADCAM1, DOP1B, HSD17B6, GTF2F1, PARK7, GLDC, RNF34, TM4SF4, PHF21B, RIMBP2, SMPD4, PRDM5, ARMH1, KCND2, SLC39A11, SLC22A2, CTBP2, MAN1C1, P2RX5, ZFYVE27, VPS54, FRMD4A, CELSR1, SLC45A4, NDST4, KCNMA1, CAMK1D, PGD, UQCC4, KIAA1755, RASSF1, RAD17, CARM1, UVSSA, KMT5A, BOK, MGAT5B, UNC5CL, NPTX1, SIK1, TTC7B, NEBL, SIPA1L3, DAZAP1, NTNG2, CYP24A1, POLDIP3, CNN2, RPL38, THAP12, NINJ1, RASSF3
Column: 41586_2022_5580_MOESM4_ESM.xlsx-Table_S14-Unnamed_13
Caption: To portray genome-wide DNA methylation across a variety of cell types, we performed WGBS (**1**)  This file contains Supplementary Tables 1–17 (see main Supplementary Information PDF for legends)

Paper: PMC9811898 (part 1 of 2)
